Paper: PMC8624694
Gene lists read by software from the paper's tables and supplementary files (Rummagene). Names were converted to human gene symbols, whatever the organism studied; row order is not kept.

Column: diagnostics-11-02085.nxml--Genomic_Signature
Caption: and variants of unknown significance that were found are listed in Table 1 and **Table 2**  Variants of unknown significance (VUS) detected in the patient’s tumor sampleBCL2CARD11DNMT3AERBB3FAM123BFANCAFGFR3GNASKDRKITMED12MSH3PIK3C2BSOCS1
Genes (10): FGF3, CCND1, FGF4, MTAP, PTEN, MDM2, NFKBIA, FGF19, IKBKE, MCL1
